Paper: PMC7655901
Source: Rummagene, which extracts columns of genes from supplementary tables. Genes are given as human symbols even where the study used another organism, and not in the table's order.

Column: fmed-07-583243.nxml--Upregulated_gene
Caption: in Figure 4A. The top 30 upregulated genes are shown in Figure 4B and **Table 1**  The top 30 hub genes in PPI networksHSPA5CYCSPDIA3KDRPGK1PDIA6SERPINE1PPIBCKAP4TGOLN2SEC61A1RPN1CDKN2ARPN2HK2TFSTT3ALDHASLC2A3LAMB1SLC2A1AGTR1A2MTPM3NIP7RPF2LAMC1GOLPH3CA9FGF23
Genes (30): AGO1, CHD3, COMMD3, CREBBP, CUL4B, DDB2, DDX17, ERBB2, FBXL20, FBXL7, FBXO32, H2AJ, HECW2, KAT2B, KMT2A, NCOA1, NCOA2, NF1, POLR2G, PRKACG, PRKAR2B, PRKG1, RARG, SMAD3, SMARCA2, SMARCC2, TP53BP1, UBXN7, WDTC1, YAP1

Column: fmed-07-583243.nxml--Downregulated_gene
Genes (30): A2M, AGTR1, CA9, CDKN2A, CKAP4, CYCS, FGF23, GOLPH3, HK2, HSPA5, KDR, LAMB1, LAMC1, LDHA, NIP7, PDIA3, PDIA6, PGK1, PPIB, RPF2, RPN1, RPN2, SEC61A1, SERPINE1, SLC2A1, SLC2A3, STT3A, TF, TGOLN2, TPM3
